Paper: PMC4122171
Gene lists read by software from the paper's tables and supplementary files (Rummagene). Names were converted to human gene symbols, whatever the organism studied; row order is not kept.

Column: fmicb-05-00388.nxml--Transcription_factor
Caption: pathways and the autophagic response. Indeed, many UPR-related transcription factors manage Atg expression (Table **1**)  Exploitation of autophagy by modulation of UPR transcription factorsATF4CHOPATF6C/EBPβSREBP2XBP1
Genes (5): ATF4, ATF6, DDIT3, SREBF2, XBP1
